Paper: PMC4191416
Gene lists read by software from the paper's tables and supplementary files (Rummagene). Names were converted to human gene symbols, whatever the organism studied; row order is not kept.

Column: supp_gku842_nar-01301-a-2014-File010.xlsx-Table_S3-Unnamed_4
Caption: SUPPLEMENTARY DATA
Genes (14): AQR C9orf78 CD2BP2 CRNKL1 CSTF1 DDX23 EFTUD2 PRPF8 SNRNP200 SNRNP40 SNRPD2 SNRPD3 SNRPF XAB2

Column: supp_gku842_nar-01301-a-2014-File010.xlsx-Table_S4-Unnamed_2
Caption: SUPPLEMENTARY DATA
Genes (42): AAR2 BUD13 BUD31 CD2BP2 CDC40 CDC5L CWC15 CWC22 CWC27 DHX15 DHX38 DHX8 ECM2 ISY1 LSM3 LSM4 LSM5 LSM6 LSM7 LSM8 MSL1 NAP1L3 NTSR2 PLRG1 PRPF19 PRPF3 PRPF31 SF3A1 SF3A2 SF3A3 SF3B3 SLU7 SNRNP200 SNRPD1 SNRPD2 SNRPD3 SNU13 SPP2 SYF2 TMEM171 TXNL4A XAB2

Column: supp_gku842_nar-01301-a-2014-File010.xlsx-Table_S4-Unnamed_3
Caption: SUPPLEMENTARY DATA
Genes (76): AAR2 AQR BCAS2 BUD13 BUD31 CCDC12 CD2BP2 CDC40 CDC5L CRNKL1 CSTF1 CTNNBL1 CWC15 CWC22 CWC27 CWF19L2 DDX23 DHX15 DHX16 DHX35 DHX38 DHX8 EFTUD2 GPKOW ISY1 LSM3 LSM4 LSM5 LSM6 LSM7 MFAP1 MTREX NAA38 PHF5A PLRG1 PPIH PRCC PRPF3 PRPF31 PRPF38A PRPF39 PRPF4 PRPF6 PRPF8 RBM22 RBMX2 SART1 SF3A1 SF3A2 SF3A3 SF3B1 SF3B2 SF3B3 SF3B4 SF3B5 SLU7 SMNDC1 SNRNP200 SNRNP40 SNRPA1 SNRPD1 SNRPD2 SNRPD3 SNRPE SNRPF SNU13 SNW1 SRRM1 SRRM2 SYF2 TFIP11 TXNL4A USP39 XAB2 YJU2B ZMAT2

Column: supp_gku842_nar-01301-a-2014-File010.xlsx-Table_S5-Unnamed_2
Caption: SUPPLEMENTARY DATA
Genes (30): BUD13 BUD31 CDC40 CDC5L CWC15 CWC22 CWC25 CWC27 DHX15 DHX38 DHX8 ECM2 ISY1 MSL1 PLRG1 PRPF19 SF3A1 SF3A2 SF3A3 SF3B3 SLU7 SNRNP200 SNRPD1 SNRPD2 SNRPD3 SNU13 SPP2 SYF2 TMEM171 XAB2

Column: supp_gku842_nar-01301-a-2014-File010.xlsx-Table_S5-Unnamed_3
Caption: SUPPLEMENTARY DATA
Genes (52): AQR BCAS2 BUD13 BUD31 CCDC12 CDC40 CDC5L CRNKL1 CSTF1 CTNNBL1 CWC15 CWC22 CWC25 CWC27 CWF19L2 DHX15 DHX16 DHX35 DHX38 DHX8 EFTUD2 GPKOW ISY1 PHF5A PLRG1 PRPF6 PRPF8 RBM22 RBMX2 SF3A1 SF3A2 SF3A3 SF3B1 SF3B2 SF3B3 SF3B4 SLU7 SNRNP200 SNRNP40 SNRPA1 SNRPD1 SNRPD2 SNRPD3 SNRPE SNRPF SNU13 SNW1 SRRM2 SYF2 WDR83 XAB2 YJU2B
